Gene lists read by software from the paper's tables and supplementary files (Rummagene). Names were converted to human gene symbols, whatever the organism studied; row order is not kept.

Genes (184): ABR, ACTR1B, ADO, AKR1C3, AKT2, ALG13, ANKFY1, ARF1, ARFGEF1, ARFIP1, ARHGAP1, ARHGAP5, ARL1, ARMC6, ASB9, ATG3, BAX, BCL2L1, BPNT1, BRAT1, BZW1, C17orf75, CAMKK2, CAND1, CAPN2, CAPNS1, CAPZB, CASTOR2, CBR3, CCNB1, CCZ1, CDC123, CDC23, CEP128, CLP1, COG3, COG5, COPS6, CSE1L, CTSD, CTU2, DCUN1D5, DDX19A, DHFR, DNAAF10, DVL2, ECPAS, EHD1, EHD4, EIF2A, EIF2B1, EIF3L, EIF3M, EIF4A1, ELMO1, EML2, ENO1, ENO2, EP300, ERAP1, ERI3, EXOC4, FAM91A1, FCHO2, FSCN1, GCLM, GCN1, GET4, GNAS, GNE, GPS1, GSDME, HABP2, HECTD1, HERC1, HERC4, HIBCH, HIKESHI, HPF1, INF2, IPO4, IPO5, IPO7, IPO9, IQGAP1, ISG20, IST1, KPNA4, KPNA6, KPNB1, LMCD1, LPIN1, MDH2, MLKL, MMS19, MORF4L1, MTHFS, MTR, MYD88, NCAPG, NIBAN2, NUBP2, OPLAH, PARK7, PARP4, PBK, PCBP2, PCNA, PDCD2L, PDCD6IP, PGLS, PLA2G4A, PPM1B, PPP1R7, PPP2R1A, PPP3CA, PPP4C, PPP4R1, PPP6C, PRMT3, PRPF3, PSIP1, PSMB2, PSMD12, PSMD13, PSMD8, PSME1, PTK2, PUM1, PUS1, RAB11A, RAB1B, RAB5C, RANGAP1, RAP1GDS1, RAPH1, RHEB, RHPN2, RNF123, RNH1, RPL11, RPS4Y1, RUVBL1, SEC14L4, SEC24A, SEC31A, SNX31, SNX6, SSH3, STAT1, STK24, STK38, STXBP1, STXBP2, SULT2B1, SUMO1, TIPRL, TLR5, TNS3, TPP2, TRIM4, TRIM47, TRIP13, TTC27, TYMP, UBE2H, UBE2K, UBE2M, UBE2Q1, UBE2R2, UBE2V1, UBE3C, USP24, VPS33A, VPS36, VPS4A, WNK1, XPO1, XPO5, XPO7, XPOT, YRDC, ZC3HAV1L, ZMIZ2
Column: mmc1.xlsx-Hoja1-ME_Yellow

Genes (11): AP2A1, ATP5F1D, BCAT1, CDC73, CHD4, CSTF2, KCTD12, KLC4, RFX1, SAMD4B, UBL5
Column: mmc2.xlsx-B-Unnamed_0

Genes (45): A2M, ABCF3, ACTR10, ANAPC1, ARFGAP3, ARFGEF2, ARMC1, ATXN10, AURKA, BCAT1, CALB2, CARHSP1, CC2D1B, CES1, CNOT10, CRLF3, CTNNBL1, DUS1L, ESD, GABARAPL2, HNRNPDL, HOOK3, HPCAL1, KIF15, LIMCH1, LRRC41, METTL3, MORF4L1, NCCRP1, NMT2, PKN1, PPP2R2D, PWP1, RFC5, RIOK1, RTF2, SNRNP70, STAM2, STAT6, TAOK1, TBC1D5, TDRP, TRMT5, TSLIG3B, ZNF507
Column: mmc4.xlsx-Up_and_Down-Unnamed_6

Genes (72): ABI2, ADAR, AKR1C1, ANAPC1, AP1S3, APOBEC3D, ARAF, ARMC6, ATG12, BCAT1, CALB2, CBX1, CC2D1B, CCDC93, CHMP5, CTH, CTTNBP2NL, DAZAP1, DNAJB6, DNM1, DPH5, DTD2, EFHD2, ESD, FBXO22, GALK2, GALT, GTF2E1, H2AC21, H2BC21, HADHA, HGH1, HNRNPDL, HOOK3, HSPBP1, HUWE1, IK, LARS1, LLGL1, LMAN1, METTL3, NADSYN1, NCCRP1, NMT2, PAPOLA, PDXP, PKN1, POLR2A, POR, PPP2R2D, PRSS1, PWP1, RIOK1, RIOX2, RNF14, RPLP1, RTF2, S100A9, SHCBP1, SLC3A2, SNRNP70, SNW1, STAM2, STAT6, TAF15, TAX1BP3, TRA2B, TRMT5, TSLIG3B, UBR7, VDAC2, WASHC4
Column: mmc5.xlsx-Up_and_Down_p-value-PROTEIN

Genes (32): ANAPC1, ARMC6, ATG12, BLTP2, CALB2, CHMP5, CRLF3, CTTNBP2NL, DDX20, DNM1, ESD, HNRNPDL, HOOK3, LMAN1, LRRC41, MORF4L1, NMT2, NUP62, PACSIN3, PDHB, PDXP, PHB1, PPP2R2D, RIOK1, RNF14, RTF2, SERPINB12, SLC25A3, SMU1, TRMT5, TSLIG3B, WASHC4
Column: mmc6.xlsx-Hoja1-Unnamed_5

Genes (27): AGR2, ANXA8L1, ARFGAP3, ASMTL, ASS1, CA2, CES1, CRIP2, EHD2, ETNK1, FXR1, GSTM3, HMGCS1, ITIH2, NRCAM, POF1B, PWP1, RTF2, S100A6, SMC3, TACC2, TAOK1, TBC1D4, TGM2, TSLIG3A, TSLIG3B, VCAN
Column: mmc7.xlsx-CTH--vsA549--_Up_and_Down-Unnamed_6

Genes (158): A2M, AARSD1, ADA, AFAP1L2, AGO2, AGR2, AKAP12, AKR1B1, AKR1C1, AKR1C2, ALDH1A3, ALDH3A1, ANXA4, ANXA8L1, APBB1IP, ARFGAP3, ARFGEF2, ARMC1, ARRB2, ASS1, BCAR3, BCL10, CA2, CALB2, CALD1, CAMK2D, CAVIN1, CD2BP2, CDA, CDK4, CES1, CKS1B, COPZ1, CPNE7, CRIP2, CTDP1, CTSB, CTSZ, CUTC, DCD, DDB2, DECR1, DHX9, DLGAP5, DNAJB2, DNAJB4, DNAJC8, EEF1A2, EGLN1, EHD2, ELOC, EML2, EPB41L2, EWSR1, FBLIM1, FKBP5, FNBP1, FRG1, GCLC, GMDS, GPX2, GSN, GSTM3, H2AC20, HMGCS1, HMMR, HSPB8, HUWE1, ITIH2, KCTD5, KRT19, LLPH, LONP1, LSM1, LSM6, LTF, LUC7L, LUC7L2, LXN, LYZ, MAP7, MAPRE2, MGMT, MIF, NDRG1, NNMT, NRCAM, NT5C2, NUP37, NUTF2, NXN, PAPSS2, PATJ, PCBD1, PDLIM7, PEG10, PFKFB2, PFKP, PGM2L1, PLS1, PMM1, PNPO, POLD2, POLD3, PPIL4, PPP1R14B, PPP1R2B, PPP4R1, PTER, PYGB, RBKS, RBM3, RBMX, RIDA, RNASEH2B, RNF20, RPL21, RPL32, RPL34, RPL35, RPL36, RPL37, RPS21, RPS28, S100A6, S100A8, SAMHD1, SBNO1, SCAMP3, SERPINB8, SERPINB9, SERPINC1, SF1, SFN, SH3BGRL, SIRT6, SMARCE1, SNRNP70, SNRPG, SRSF3, STAT6, SULT1A4, TESC, TGFBI, TGM2, TLK2, TNPO3, TNS4, TRAPPC4, TSLIG3A, TXN, TXNRD1, UBE2L6, VCAN, WASHC4, WBP11, WDFY1, WDR12
Column: mmc7.xlsx-CTH-_vsA549-_Up_and_Down-Unnamed_5

Genes (2404): A2M, AACS, AAK1, AAMP, AAR2, AARS1, AARSD1, AASDHPPT, ABCE1, ABCF1, ABCF2, ABCF3, ABHD14B, ABI1, ABR, ABRAXAS2, ACACA, ACAP1, ACAT1, ACAT2, ACBD3, ACBD6, ACLY, ACO1, ACO2, ACOT1, ACOT13, ACOT7, ACP1, ACSS2, ACTB, ACTBL2, ACTC1, ACTL6A, ACTN1, ACTN4, ACTR10, ACTR1A, ACTR1B, ACTR2, ACTR3, ACTR5, ACY1, ACYP1, ADA, ADAR, ADD1, ADD2, ADH5, ADI1, ADISSP, ADK, ADO, ADPRS, ADRM1, ADSL, ADSS2, AFG2A, AGFG1, AGL, AGR2, AHCY, AHCYL1, AHNAK, AHNAK2, AHSA1, AIFM2, AIMP1, AIMP2, AIP, AK1, AK2, AK6, AKAP10, AKAP12, AKAP13, AKR1A1, AKR1B1, AKR1B10, AKR1C1, AKR1C2, AKR1C3, AKR1D1, AKR7A2, AKT1, AKT1S1, AKT2, ALB, ALDH16A1, ALDH18A1, ALDH1A1, ALDH1A3, ALDH1B1, ALDH2, ALDH3A1, ALDH3A2, ALDH7A1, ALDH8A1, ALDH9A1, ALDOA, ALDOC, ALG13, ALKBH5, ALMS1, ALYREF, AMD1, AMPD2, ANAPC1, ANAPC10, ANAPC2, ANAPC7, ANKFY1, ANKHD1, ANKRD17, ANKRD28, ANKRD40, ANKRD52, ANLN, ANP32A, ANP32B, ANP32E, ANXA1, ANXA11, ANXA2, ANXA3, ANXA4, ANXA5, ANXA6, ANXA7, ANXA8L1, AP1B1, AP1G1, AP1M1, AP1S1, AP1S3, AP2A2, AP2B1, AP2M1, AP2S1, AP3B1, AP3D1, AP3M1, AP3S1, APEH, APEX1, API5, APIP, APMAP, APOBEC3D, APPL1, APRT, ARAF, ARCN1, ARF1, ARF4, ARF5, ARF6, ARFGAP1, ARFGAP2, ARFGAP3, ARFGEF1, ARFIP1, ARG1, ARHGAP1, ARHGAP12, ARHGAP17, ARHGAP18, ARHGAP35, ARHGAP5, ARHGDIA, ARHGEF1, ARHGEF10, ARHGEF2, ARIH1, ARIH2, ARL2, ARL3, ARL6IP1, ARMC1, ARMC6, ARPC1A, ARPC1B, ARPC2, ARPC3, ARPC4, ARPC5, ARPC5L, ARPIN, ARRB2, ASB9, ASCC1, ASCC3, ASMTL, ASNS, ASPSCR1, ASS1, ATE1, ATG12, ATG3, ATG4B, ATG5, ATG7, ATIC, ATL2, ATL3, ATP5F1A, ATP5F1B, ATP5F1C, ATP6V1A, ATP6V1B2, ATP6V1C1, ATP6V1D, ATP6V1E1, ATP6V1H, ATXN10, ATXN1L, ATXN2, ATXN2L, AURKA, AVL9, BABAM1, BAG2, BAG3, BAG6, BAIAP2L1, BAX, BCAR1, BCCIP, BCL10, BDH2, BICD2, BID, BIRC6, BKGD, BLMH, BLTP2, BLVRA, BLVRB, BPGM, BPNT1, BRAT1, BRCC3, BROX, BTF3, BTF3L4, BUB3, BUD23, BUD31, BYSL, BZW1, BZW2, C11orf68, C11orf98, C8orf33, CA2, CA8, CAB39, CACYBP, CAD, CALD1, CALM1, CALR, CALU, CAMK1D, CAMK2D, CAMK2G, CAND1, CANX, CAP1, CAP2, CAPG, CAPN1, CAPN2, CAPNS1, CAPRIN1, CAPZA1, CAPZA2, CAPZB, CARHSP1, CARM1, CARNMT1, CARS1, CASP3, CASP6, CASP7, CASP8, CAST, CASTOR1, CASTOR2, CAT, CAVIN1, CBFB, CBR1, CBR3, CBX3, CC2D1B, CCAR2, CCDC124, CCDC22, CCDC25, CCDC43, CCDC50, CCDC6, CCDC97, CCNB1, CCS, CCT2, CCT3, CCT4, CCT5, CCT6A, CCT7, CCT8, CCZ1, CD180, CD2AP, CD2BP2, CDC123, CDC16, CDC20, CDC23, CDC27, CDC34, CDC37, CDC42, CDC42BPB, CDC42EP4, CDK1, CDK2, CDK4, CDK5, CDK6, CDK7, CDR2L, CDV3, CELF1, CEP128, CERT1, CES1, CFAP20, CFAP298, CFAP36, CFL1, CFL2, CHAC2, CHD1L, CHM, CHMP1A, CHMP1B, CHMP2A, CHMP3, CHMP5, CHMP7, CHORDC1, CHRAC1, CHUK, CIAO1, CIAO2A, CIAPIN1, CIP2A, CIT, CKAP5, CKB, CLASP1, CLASP2, CLIC1, CLIC4, CLINT1, CLIP1, CLIP2, CLNS1A, CLP1, CLTA, CLTC, CLUH, CMBL, CMIP, CMPK1, CMTR1, CNDP2, CNN2, CNN3, CNOT1, CNOT12, CNOT3, CNOT7, CNOT9, COASY, COG5, COG7, COMMD1, COMMD2, COMT, COPA, COPB1, COPB2, COPE, COPG1, COPG2, COPS2, COPS3, COPS4, COPS5, COPS6, COPS7A, COPS7B, COPS8, COPZ1, CORO1B, CORO1C, CORO7, COTL1, CPLX2, CPNE1, CPNE2, CPNE3, CPNE8, CPOX, CPPED1, CPS1, CPSF3, CPSF6, CPSF7, CRADD, CRIP1, CRIP2, CRK, CRKL, CRLF3, CROCC, CROT, CRYZ, CS, CSDE1, CSE1L, CSK, CSNK1A1, CSNK2A1, CSNK2A2, CSNK2B, CSRP1, CSRP2, CSTA, CSTB, CTBP1, CTBP2, CTDP1, CTNNA1, CTNNBL1, CTNND1, CTPS1, CTPS2, CTSA, CTSB, CTSD, CTSL, CTSZ, CTTN, CTU2, CUL1, CUL2, CUL3, CUL4A, CUL4B, CUL5, CUTC, CWF19L1, CYB5R4, CYCS, CYFIP1, CYRIB, CZIB, DARS1, DBN1, DBNL, DBR1, DCAF7, DCD, DCK, DCPH1, DCPS, DCTD, DCTN1, DCTN2, DCTN3, DCTN4, DCTN6, DCTPP1, DCUN1D1, DCUN1D5, DCXR, DDAH1, DDB1, DDI2, DDT, DDX1, DDX17, DDX19A, DDX20, DDX24, DDX39A, DDX39B, DDX3X, DDX3Y, DDX42, DDX46, DDX5, DDX59, DDX6, DECR1, DEK, DENND10, DENR, DERA, DFFA, DHFR, DHPS, DHX15, DHX29, DHX30, DHX36, DHX57, DHX9, DIAPH1, DIMT1, DIP2B, DIS3, DIS3L2, DKC1, DLD, DLGAP4, DLGAP5, DLST, DNAAF10, DNAAF5, DNAJA1, DNAJA2, DNAJB1, DNAJB4, DNAJB6, DNAJC2, DNAJC7, DNAJC8, DNAJC9, DNM1, DNM1L, DNM2, DNMT1, DNPEP, DNPH1, DOCK7, DOHH, DPH5, DPP3, DPP9, DPYSL2, DPYSL3, DPYSL5, DRG1, DRG2, DSC1, DSG1, DSP, DSTN, DTD1, DTD2, DTYMK, DUS1L, DUS2, DUS3L, DUSP12, DUSP23, DUSP3, DUT, DVL2, DYNC1H1, DYNC1I2, DYNC1LI1, DYNC1LI2, DYNLRB2, DYNLT1, ECD, ECH1, ECHDC1, ECHS1, ECI1, ECPAS, EDC4, EDF1, EEF1A1, EEF1A2, EEF1AKMT4, EEF1B2, EEF1D, EEF1E1, EEF1G, EEF2, EEF2K, EFHD2, EFL1, EFTUD2, EGLN1, EHBP1, EHD1, EHD2, EHD4, EIF1, EIF1AD, EIF1AX, EIF2A, EIF2AK2, EIF2B1, EIF2B2, EIF2B3, EIF2B4, EIF2B5, EIF2D, EIF2S1, EIF2S2, EIF2S3, EIF3A, EIF3B, EIF3C, EIF3D, EIF3E, EIF3F, EIF3G, EIF3H, EIF3I, EIF3J, EIF3K, EIF3L, EIF3M, EIF4A1, EIF4A2, EIF4A3, EIF4B, EIF4E, EIF4E2, EIF4G1, EIF4G2, EIF4H, EIF5, EIF5A, EIF5B, EIF6, EIPR1, ELAC2, ELAVL1, ELMO2, ELOB, ELOC, ELP1, ELP2, ELP3, EML1, EML2, EML4, ENAH, ENO1, ENO2, ENO3, ENOPH1, ENOSF1, EP300, EPB41L1, EPB41L2, EPHX2, EPRS1, EPS8L2, ERAP1, ERC1, ERCC6L, ERF, ERI1, ERI3, ERO1A, ERP29, ERP44, ESD, ETF1, ETFA, ETFB, ETNK1, EWSR1, EXOC4, EXOC6, EXOC7, EXOC8, EXOSC1, EXOSC2, EXOSC3, EXOSC4, EXOSC6, EXOSC9, EZR, FABP5, FADD, FAF1, FAH, FAHD1, FAHD2A, FAM114A1, FAM120A, FAM50A, FAM91A1, FANCI, FARSA, FARSB, FASN, FAU, FBL, FBLIM1, FBXL18, FBXO17, FBXO22, FBXO3, FDPS, FDXR, FEN1, FERMT1, FERMT2, FH, FHL1, FHL2, FHOD1, FKBP1A, FKBP3, FKBP4, FKBP5, FLG2, FLII, FLNA, FLNB, FLYWCH2, FMR1, FN3K, FN3KRP, FNBP1, FNBP1L, FNTA, FNTB, FOCAD, FOXK1, FRG1, FRYL, FSCN1, FTO, FTSJ1, FUBP1, FUBP3, FUS, FXR1, FXR2, G3BP1, G3BP2, G6PD, GABARAP, GABARAPL2, GALE, GALK1, GALK2, GALM, GALT, GAMT, GANAB, GAPDH, GAPVD1, GARS1, GART, GBE1, GCLC, GCLM, GCN1, GDI1, GDI2, GEMIN4, GEMIN5, GEMIN6, GET3, GET4, GFPT1, GFPT2, GFUS, GGA2, GGCT, GGPS1, GID4, GIGYF2, GINS1, GINS3, GINS4, GIPC1, GIT1, GLA, GLO1, GLOD4, GLRX3, GLS, GLUD1, GMDS, GMFB, GMPPA, GMPPB, GMPR2, GMPS, GNAS, GNB1L, GNB4, GNE, GNL1, GNL3L, GNPDA1, GNPNAT1, GOLGA3, GOPC, GORASP2, GOT1, GOT2, GPD1L, GPHN, GPI, GPKOW, GPN1, GPN3, GPS1, GPX2, GRB2, GRHPR, GRIPAP1, GRK2, GRWD1, GSDMD, GSDME, GSK3A, GSK3B, GSN, GSPT1, GSR, GSS, GSTK1, GSTM3, GSTO1, GSTP1, GSTZ1, GTF2A2, GTF2B, GTF2E1, GTF2E2, GTF2F1, GTF2F2, GTF2I, GTF3C5, GUK1, GULP1, GYG1, GYS1, H1-10, H1-2, H1-3, H1-4, H2AC20, H2AC25, H2AZ2, H2BC18, H2BC21, H3-7, HADHB, HAGH, HARS1, HAT1, HAUS6, HBE1, HBS1L, HCFC1, HDAC1, HDAC2, HDAC4, HDAC6, HDDC2, HDDC3, HDGF, HDHD2, HDLBP, HEATR3, HEBP1, HEBP2, HECTD1, HECTD3, HELLS, HERC4, HEXIM1, HGD, HGH1, HGS, HIBADH, HIBCH, HIF1AN, HIKESHI, HINT1, HINT3, HMBS, HMCES, HMGB1, HMGB2, HMGB3, HMGCS1, HNRNPA0, HNRNPA1, HNRNPA2B1, HNRNPA3, HNRNPAB, HNRNPC, HNRNPD, HNRNPDL, HNRNPF, HNRNPH1, HNRNPH2, HNRNPH3, HNRNPK, HNRNPL, HNRNPM, HNRNPR, HNRNPU, HNRNPUL1, HOOK3, HPCAL1, HPF1, HPGD, HPRT1, HPS6, HRNR, HS1BP3, HSD17B10, HSF1, HSP90AA1, HSP90AB1, HSP90B1, HSPA12A, HSPA14, HSPA1B, HSPA2, HSPA4, HSPA4L, HSPA5, HSPA8, HSPA9, HSPB1, HSPB8, HSPBP1, HSPD1, HSPE1, HSPH1, HTATIP2, HUWE1, HYOU1, IAH1, IARS1, IARS2, IDE, IDH1, IDH2, IDH3A, IDH3B, IDI1, IFI35, IFIT5, IFT27, IGBP1, IGF2BP1, IGF2BP3, IK, IKBKB, IKBKG, IL18, ILF2, ILF3, ILK, ILKAP, IMPA1, IMPA2, IMPDH1, IMPDH2, INF2, IPO11, IPO4, IPO5, IPO7, IPO8, IPO9, IQGAP1, IREB2, IRF2BP1, IRF2BP2, IRF3, IRGQ, IRS2, ISOC1, IST1, ISYNA1, ITCH, ITGA3, ITGB1, ITIH2, ITPA, IVNS1ABP, JMJD6, JUP, KARS1, KAT8, KCNAB2, KCTD15, KCTD5, KHDRBS1, KHK, KHSRP, KIF11, KIF1B, KIF21A, KIF2A, KIF3B, KIF4A, KIF5B, KIFBP, KIFC3, KLC1, KLC2, KLHDC4, KNTC1, KPNA1, KPNA2, KPNA3, KPNA4, KPNA6, KPNB1, KPRP, KRAS, KRT1, KRT10, KRT14, KRT16, KRT17, KRT18, KRT2, KRT4, KRT5, KRT6A, KRT6B, KRT7, KRT77, KRT78, KRT8, KRT80, KRT81, KRT82, KRT9, KYAT3, KYNU, L3HYPDH, LACTB2, LAMA5, LAMB1, LAMTOR4, LANCL1, LANCL2, LAP3, LARP1, LARP4, LARP4B, LARS1, LASP1, LCMT1, LCN1, LDB2, LDHA, LDHB, LGALS1, LGALS3, LGALSL, LIG1, LIMCH1, LIMD1, LLPH, LMAN1, LMCD1, LMNA, LMNB1, LONP1, LPIN1, LPP, LRBA, LRPPRC, LRRC20, LRRC40, LRRC47, LRRC59, LRRFIP1, LRSAM1, LSM1, LSM12, LSM2, LSM4, LSM6, LTA4H, LTF, LTN1, LTV1, LUC7L, LUC7L2, LUC7L3, LUZP1, LXN, LYPLA1, LYPLA2, LYPLAL1, LYSMD2, LYZ, LZTFL1, MACF1, MAD2L1, MAGED2, MAGOH, MAP1B, MAP1LC3B, MAP1S, MAP2K1, MAP2K2, MAP2K3, MAP2K4, MAP3K20, MAP3K7, MAP4, MAP7, MAP7D1, MAPK1, MAPK14, MAPK3, MAPK8, MAPKAPK2, MAPRE1, MAPRE2, MAPRE3, MARCKS, MARK2, MARS1, MAT2A, MAT2B, MATR3, MBNL1, MCM2, MCM3, MCM4, MCM5, MCM6, MCM7, MCMBP, MCTS1, MCUR1, MDH1, MDH2, ME1, ME2, MEAK7, MEMO1, MESD, METAP1, METAP2, METTL1, METTL13, METTL16, METTL21A, METTL2A, METTL3, METTL5, MGLL, MID1, MID1IP1, MIF, MKLN1, MLF2, MLH1, MLKL, MMS19, MNAT1, MOB1A, MON2, MORF4L2, MPG, MPI, MPRIP, MPST, MRI1, MRTFB, MRTO4, MSH2, MSH6, MSN, MSRA, MSTO1, MTHFS, MTM1, MTMR2, MTMR6, MTOR, MTR, MTREX, MTUS1, MVB12A, MVD, MVK, MVP, MYD88, MYDGF, MYG1, MYH10, MYH14, MYH9, MYL12B, MYL6, MYO15B, MYO18A, MYO1B, MYO1C, MYO1E, MYOF, NAA10, NAA15, NAA16, NAA25, NAA35, NAA50, NACA, NADSYN1, NAE1, NAGK, NAMPT, NANP, NANS, NAP1L1, NAP1L4, NAPA, NARF, NARS1, NASP, NAV1, NAXE, NCAPD2, NCAPG, NCAPH, NCBP1, NCK1, NCKAP1, NCOA7, NCOR2, NDOR1, NDRG1, NDRG3, NEDD4, NEDD8, NEK9, NELFB, NEMF, NF1, NFKB1, NFKB2, NGLY1, NHERF1, NHLRC2, NIBAN2, NIF3L1, NIT1, NIT2, NLE1, NLN, NLRP2, NMD3, NME1, NME2, NME4, NME7, NMI, NMRAL1, NMT1, NMT2, NNMT, NOB1, NONO, NOP58, NOSIP, NPEPL1, NPEPPS, NPLOC4, NPM1, NPM3, NQO1, NQO2, NR2C2AP, NR3C1, NRBP1, NRCAM, NRDC, NSF, NSFL1C, NSUN2, NT5C, NT5C2, NT5C3A, NT5C3B, NT5DC1, NTMT1, NTPCR, NUB1, NUBP1, NUBP2, NUCLEOLIN, NUDC, NUDCD1, NUDCD2, NUDT1, NUDT11, NUDT14, NUDT15, NUDT16, NUDT18, NUDT2, NUDT21, NUDT3, NUDT5, NUDT9, NUFIP2, NUMBL, NUP107, NUP205, NUP214, NUP37, NUP43, NUP85, NUP88, NUP93, NUTF2, NXF1, NXN, OARD1, OAS3, OAT, OCRL, OGA, OGDH, OGFOD1, OGFR, OGT, OLA1, OPLAH, OPTN, ORC6, OSBP, OSBPL10, OSGEP, OSTF1, OTUB1, OTUD6B, OTULIN, OXSR1, P4HB, PA2G4, PAAF1, PABPC1, PABPC4, PABPN1, PACSIN2, PACSIN3, PAFAH1B1, PAFAH1B2, PAFAH1B3, PAICS, PAIP1, PAK2, PAK4, PALLD, PANK2, PANK3, PANK4, PAPOLA, PAPSS1, PAPSS2, PARD3, PARG, PARK7, PARP1, PARP4, PARVA, PATJ, PATL1, PAWR, PBDC1, PBK, PCBD1, PCBP1, PCBP2, PCMT1, PCNA, PCNP, PCYT1A, PCYT2, PDAP1, PDCD10, PDCD2L, PDCD5, PDCD6, PDCD6IP, PDCL, PDCL3, PDE12, PDE4D, PDE6D, PDHA1, PDHB, PDIA3, PDIA4, PDIA6, PDLIM1, PDLIM2, PDLIM5, PDLIM7, PDPK1, PDRG1, PDXDC1, PDXK, PDXP, PEBP1, PEF1, PEG10, PELO, PEPD, PES1, PFAS, PFDN2, PFDN6, PFKFB3, PFKL, PFKM, PFKP, PFN1, PFN2, PGAM1, PGD, PGGT1B, PGK1, PGK2, PGLS, PGM1, PGM2, PGM2L1, PGM3, PGP, PHAX, PHB1, PHF5A, PHF6, PHGDH, PHKA1, PHKB, PHPT1, PICALM, PIH1D1, PIK3R1, PIN1, PIN4, PIP4K2B, PIP4K2C, PIR, PITHD1, PITPNA, PITPNB, PKLR, PKM, PKN2, PKP1, PKP3, PLA2G4A, PLAA, PLCB3, PLCG1, PLD3, PLEC, PLEKHF2, PLIN3, PLOD2, PLP2, PLPBP, PLS1, PLS3, PMM2, PMVK, PNO1, PNP, PNPO, POF1B, POFUT1, POLA1, POLD1, POLD2, POLD3, POLE3, POLR1C, POLR2A, POLR2B, POLR2C, POLR2E, POLR2H, POLR2K, POP1, POP7, POTEI, PPA1, PPA2, PPAT, PPCS, PPIA, PPIB, PPID, PPIE, PPIF, PPIH, PPIL1, PPIL3, PPM1A, PPM1B, PPM1F, PPM1G, PPME1, PPP1CA, PPP1CB, PPP1CC, PPP1R12A, PPP1R14B, PPP1R7, PPP1R8, PPP2CB, PPP2R1A, PPP2R1B, PPP2R2A, PPP2R2D, PPP2R5A, PPP2R5D, PPP2R5E, PPP3CA, PPP4C, PPP4R1, PPP4R2, PPP4R3A, PPP5C, PPP6C, PPP6R1, PPP6R3, PPWD1, PQBP1, PRDX1, PRDX3, PRDX4, PRDX5, PRDX6, PREP, PREPL, PRIM1, PRIM2, PRKAA1, PRKAA2, PRKACA, PRKACB, PRKAG1, PRKAR1A, PRKAR2A, PRKCA, PRKCI, PRKCSH, PRKDC, PRKRA, PRMT1, PRMT3, PRMT5, PRMT7, PROCR, PRPF19, PRPF31, PRPF4, PRPF8, PRPS1, PRPS2, PRPSAP1, PRPSAP2, PRRC1, PRRC2C, PRSS1, PSAT1, PSIP1, PSMA1, PSMA2, PSMA3, PSMA4, PSMA5, PSMA6, PSMA7, PSMB1, PSMB2, PSMB3, PSMB4, PSMB5, PSMB6, PSMB7, PSMB8, PSMB9, PSMC1, PSMC2, PSMC3, PSMC4, PSMC5, PSMC6, PSMD1, PSMD10, PSMD11, PSMD12, PSMD13, PSMD14, PSMD2, PSMD3, PSMD4, PSMD5, PSMD6, PSMD7, PSMD8, PSMD9, PSME1, PSME2, PSME3, PSME3IP1, PSME4, PSMF1, PSMG1, PSMG2, PSMG3, PSPC1, PSPH, PTBP1, PTBP3, PTER, PTGES3, PTGR1, PTGR2, PTK2, PTMA, PTP4A2, PTPA, PTPN11, PTPN12, PTPN23, PTPN9, PUDP, PUF60, PUM1, PURA, PUS1, PUS7, PWP1, PXN, PYCR3, PYGB, PYGL, PYGM, QARS1, QDPR, QKI, QNG1, QRICH1, QTRT1, QTRT2, RAB10, RAB11A, RAB14, RAB18, RAB1A, RAB1B, RAB21, RAB2A, RAB35, RAB3C, RAB3GAP1, RAB3GAP2, RAB5C, RAB6A, RAB7A, RABEP1, RABGGTA, RABGGTB, RABIF, RABL6, RAC1, RACK1, RAD23A, RAD23B, RAD50, RAE1, RALA, RAN, RANBP1, RANBP10, RANBP3, RANGAP1, RAP1B, RAP1GDS1, RARS1, RASSF7, RB1, RBBP4, RBBP7, RBBP9, RBCK1, RBKS, RBM12, RBM14, RBM22, RBM3, RBM39, RBM4, RBM42, RBM47, RBM8A, RBX1, RCC2, RDX, RECQL, REL, RELA, REXO2, RFC2, RFC3, RFC4, RFK, RGS10, RHEB, RHOA, RHOC, RHOG, RHPN2, RIC8A, RICTOR, RIDA, RIMOC1, RIN3, RIOK1, RIOK2, RIOK3, RIOX2, RNASEH2A, RNASEH2B, RNASEH2C, RNF113A, RNF114, RNF181, RNF213, RNGTT, RNH1, RNMT, RNPEP, RO60, ROCK2, RPA1, RPA2, RPA3, RPAP3, RPE, RPIA, RPL10, RPL10A, RPL11, RPL12, RPL13, RPL13A, RPL14, RPL15, RPL17, RPL18, RPL18A, RPL19, RPL21, RPL22, RPL22L1, RPL23, RPL23A, RPL24, RPL26, RPL26L1, RPL27, RPL27A, RPL28, RPL29, RPL3, RPL30, RPL31, RPL32, RPL34, RPL35, RPL35A, RPL36, RPL36A, RPL36AL, RPL37, RPL37A, RPL38, RPL39, RPL4, RPL5, RPL6, RPL7, RPL7A, RPL8, RPLP0, RPLP1, RPLP2, RPP25L, RPP30, RPP40, RPRD1B, RPS10, RPS11, RPS12, RPS13, RPS14, RPS15, RPS15A, RPS16, RPS17, RPS18, RPS19, RPS2, RPS20, RPS21, RPS23, RPS24, RPS25, RPS26, RPS27, RPS27A, RPS27L, RPS28, RPS29, RPS3, RPS3A, RPS4X, RPS4Y1, RPS5, RPS6, RPS6KA1, RPS6KA3, RPS6KB1, RPS7, RPS8, RPS9, RPSA, RPUSD2, RRAGA, RRBP1, RRM1, RRM2, RRP12, RSU1, RTCA, RTCB, RTF1, RTF2, RTL8C, RTN4, RTRAF, RUFY1, RUVBL1, RUVBL2, RWDD1, S100A10, S100A13, S100A4, S100A6, S100A9, SAAL1, SAE1, SAMHD1, SAP30BP, SAR1A, SARNP, SARS1, SART3, SAT2, SBDS, SBNO1, SCAMP3, SCLY, SCRN1, SCRN2, SCRN3, SCYL1, SDCBP, SDHA, SDSL, SEC13, SEC14L2, SEC16A, SEC23A, SEC23B, SEC23IP, SEC24A, SEC24B, SEC24C, SEC24D, SEC31A, SEH1L, SELENBP1, SEPHS1, SEPTIN10, SEPTIN11, SEPTIN2, SEPTIN6, SEPTIN7, SEPTIN8, SEPTIN9, SERBP1, SERPINB1, SERPINB12, SERPINB4, SERPINB6, SERPINB8, SERPINB9, SERPINC1, SERPINE1, SERPINH1, SET, SETD3, SETD7, SF1, SF3A1, SF3A2, SF3A3, SF3B1, SF3B2, SF3B3, SFN, SFPQ, SGTA, SH2D4A, SH3BGRL, SH3BGRL3, SH3GL1, SH3GLB1, SH3GLB2, SH3KBP1, SH3PXD2B, SHC1, SHMT1, SHMT2, SHPK, SHTN1, SKIC2, SKIC3, SKIC8, SKP1, SLC25A3, SLC25A5, SLC3A2, SLC4A1AP, SLFN13, SLK, SMAD2, SMAP1, SMARCC2, SMARCE1, SMC1A, SMC2, SMC3, SMC4, SMG8, SMG9, SMNDC1, SMS, SMU1, SMYD5, SND1, SNF8, SNRNP200, SNRNP40, SNRNP70, SNRPA, SNRPA1, SNRPB, SNRPB2, SNRPD1, SNRPD2, SNRPD3, SNRPE, SNRPF, SNRPG, SNU13, SNW1, SNX1, SNX12, SNX17, SNX2, SNX3, SNX5, SNX6, SNX8, SOD1, SOD2, SORBS3, SORD, SOS1, SPAG5, SPAG7, SPAG9, SPART, SPATS2, SPATS2L, SPG21, SPR, SPTAN1, SPTBN1, SPTBN2, SQSTM1, SRC, SRGAP2, SRM, SRP14, SRP54, SRP68, SRP72, SRP9, SRPK1, SRPK2, SRRT, SRSF1, SRSF2, SRSF3, SRSF6, SRSF7, SRXN1, SSB, SSBP1, SSRP1, SSU72, ST13, ST6GAL1, STAM, STAMBP, STAMBPL1, STAT1, STAT3, STAT5B, STAT6, STAU1, STAU2, STIP1, STK24, STK26, STK3, STK38, STK4, STMN1, STRAP, STRIP2, STRN, STRN3, STRN4, STUB1, STXBP1, STXBP2, SUB1, SUCLG1, SUCLG2, SUGT1, SULT1A1, SULT1A4, SULT2B1, SUMO1, SUMO2, SUPT16H, SUPT4H1, SUPT5H, SUPT6H, SWAP70, SYAP1, SYNCRIP, TAB1, TACC2, TACC3, TAF15, TAGLN2, TALDO1, TANGO6, TARDBP, TARS1, TATDN1, TAX1BP3, TBC1D13, TBC1D15, TBC1D4, TBCA, TBCB, TBCC, TBCD, TBCE, TBK1, TBL1XR1, TCAF1, TCEA1, TCERG1, TCP1, TDP2, TDRD7, TES, TFG, TFRC, TGFBI, TGIF2, TGM2, TGM3, THG1L, THOC3, THOP1, THTPA, THUMPD1, THUMPD3, THYN1, TIA1, TIAL1, TIGAR, TIPRL, TJP1, TK1, TKFC, TKT, TLE3, TLK2, TLN1, TLN2, TMED10, TMED9, TMOD3, TMPO, TNFAIP2, TNPO1, TNPO3, TNS3, TOLLIP, TOM1L1, TOMM34, TOP2A, TP53I3, TP53RK, TPD52, TPD52L2, TPI1, TPM1, TPM3, TPM4, TPMT, TPP2, TPRKB, TPT1, TRAF2, TRAF6, TRAFD1, TRAP1, TRAPPC1, TRAPPC12, TRAPPC13, TRAPPC2L, TRAPPC3, TRAPPC4, TRAPPC5, TRIM16, TRIM21, TRIM25, TRIM28, TRIM4, TRIM47, TRIM65, TRIP10, TRIP12, TRIP13, TRIP6, TRMT11, TRMT112, TRMT1L, TRMT5, TRMT6, TRMT61A, TRNT1, TRUB1, TSEN34, TSG101, TSLIG3A, TSLIG3B, TSN, TSNAX, TSR1, TSR3, TSSC4, TTC1, TTC27, TTC4, TTC9C, TTI1, TTLL12, TTN, TUBA1A, TUBA4A, TUBA8, TUBB, TUBB2A, TUBB2B, TUBB3, TUBB4A, TUBB4B, TUBB6, TUBB8, TUBG1, TUBGCP2, TUFM, TWF1, TWF2, TXLNA, TXLNG, TXN, TXNDC17, TXNDC5, TXNDC9, TXNL1, TXNRD1, TYMP, TYMS, TYW5, U2AF2, UAP1, UAP1L1, UBA1, UBA2, UBA3, UBA5, UBA6, UBAC1, UBAP2, UBAP2L, UBASH3B, UBE2A, UBE2D2, UBE2D3, UBE2E2, UBE2G1, UBE2H, UBE2I, UBE2K, UBE2L3, UBE2M, UBE2N, UBE2O, UBE2Q1, UBE2R2, UBE2S, UBE2T, UBE2V1, UBE2V2, UBE2Z, UBE3A, UBE3C, UBFD1, UBL4A, UBLCP1, UBQLN1, UBQLN2, UBR4, UBR7, UBXN1, UBXN7, UCHL1, UCHL3, UCHL5, UCK2, UCKL1, UEVLD, UFC1, UFD1, UFM1, UGDH, UGGT1, UGP2, UMPS, UNC119B, UNC45A, UPF1, UPP1, URI1, UROD, UROS, USO1, USP10, USP11, USP14, USP15, USP24, USP39, USP47, USP5, USP7, USP8, USP9X, VARS1, VASP, VAT1, VAV2, VBP1, VCL, VCP, VCPIP1, VDAC1, VDAC2, VIM, VIPAS39, VPS16, VPS18, VPS25, VPS26A, VPS29, VPS33A, VPS33B, VPS35, VPS35L, VPS36, VPS45, VPS4A, VPS4B, VTA1, WARS1, WASF2, WASHC2C, WASHC3, WASHC4, WASHC5, WASL, WBP11, WBP2, WDFY1, WDHD1, WDR1, WDR4, WDR44, WDR45B, WDR5, WDR55, WDR62, WDR70, WDR73, WDR77, WDR82, WNK1, WRAP53, WRN, XIAP, XPNPEP1, XPO1, XPO4, XPO5, XPO7, XPOT, XRCC4, XRCC5, XRCC6, XRN2, XYLB, YAP1, YARS1, YBX1, YKT6, YRDC, YTHDC2, YTHDF2, YWHAB, YWHAE, YWHAG, YWHAH, YWHAQ, YWHAZ, YY1, ZC2HC1A, ZC3H15, ZC3HAV1, ZC3HAV1L, ZFYVE19, ZNF207, ZNF598, ZNF622, ZNF787, ZNRD2, ZNRF2, ZPR1, ZW10, ZYX, ZZEF1
Column: mmc7.xlsx-CTH_-vsA549_-DEqMS-Unnamed_0; mmc7.xlsx-CTH_-vsA549_-_Up_and_Down-Unnamed_0

Paper: PMC13594467 (part 2 of 3)
